Source: Rummagene, which extracts columns of genes from supplementary tables. Genes are given as human symbols even where the study used another organism, and not in the table's order.

Genes (6): ADRA2A GP6 PEAR1 IRAG1 SHH JMJD1C
Column: nihms204741.nxml--Nearest_Genes; nihms204741.nxml--Gene
Caption: sample based on genotyped SNPs that showed association with the same direction of effect (**Table 3**)  Loci with replication evidence for platelet aggregation phenotypes based on genotyping in the GS African-ancestry (AA) cohortPEAR1SHHMRVI1ADRA2AJMJD1CGP6

Genes (7): GP6 IRAG1 PEAR1 PIK3CG SHH ADRA2A JMJD1C
Column: nihms204741.nxml--Unnamed_1; nihms204741.nxml--Representative_gene

Paper: PMC3057573
